Paper: PMC6446539
Gene lists read by software from the paper's tables and supplementary files (Rummagene). Names were converted to human gene symbols, whatever the organism studied; row order is not kept.

Column: supp_gad.322339.118_Supplemental_Table_S5.xlsx-qRT-PCR-Unnamed_1
Caption: Supplemental Material
Genes (40): ATM, ATR, BRCA1, CCNK, CDK12, CEP135, CEP162, CEP63, CHEK1, CHEK2, CTSL, DBF4, EIF1, ENY2, FANCD2, FANCI, FOS, FTH1, GADD45GIP1, GAPDH, HNRNPA1, IFT88, KLF17, MAGEH1, PEG3, PFDN5, PSMA4, RABGEF1, RPL26, RPL30, RPL5, SBNO1, SLIRP, SMARCA1, SRP19, TLK1, TMA7, TP53, TRIP11, YY2

Column: supp_gad.322339.118_Supplemental_Table_S3.xlsx-xtail_siCtrl_siCDK12_rep2_txt-Unnamed_0
Caption: Supplemental Material
Genes (1230): ABCB7, ABCD3, ABHD14B, ABHD16A, ABL2, ABRAXAS1, ABTB1, ACADS, ACOT2, ACOX3, ACSL4, ACTB, ADAM19, ADGRB1, ADGRL1, ADIPOR2, ADK, ADNP, AGFG2, AGGF1, AGPAT1, AGPS, AGTRAP, AHI1, AIFM2, AJUBA, AK6, AKAP12, AKAP9, ALCAM, ALG3, AMOTL1, ANKRD12, ANKRD13B, ANKRD33B, ANKS6, ANLN, ANP32E, ANXA1, AP1AR, AP5B1, APBA2, APH1A, APLP1, ARC, ARF4, ARFGAP1, ARFGEF1, ARHGAP12, ARHGAP29, ARHGEF17, ARID2, ARL1, ARL2, ARMH4, ARSA, ASCC3, ASH1L, ASPM, ATAD5, ATG101, ATG3, ATG4C, ATM, ATN1, ATOSB, ATP11B, ATP5F1C, ATP5MC1, ATP5MG, ATP5MJ, ATP6AP1, ATP6V0B, ATP6V0C, ATP6V1C1, ATRX, AZI2, BAHD1, BAIAP3, BAP1, BARD1, BAX, BAZ2B, BBC3, BCAR1, BCL2L12, BOD1L1, BOK, BORA, BRCA2, BRI3, BRI3BP, BRIX1, BTG2, C11orf68, C14orf39, C18orf32, C1GALT1C1, C1orf198, C6orf15, C6orf89, C8orf82, C9orf85, CACNA1G, CAMK2B, CAPN5, CAPZA1, CARD19, CARHSP1, CAST, CBX2, CCDC112, CCDC120, CCDC134, CCDC18, CCDC186, CCDC47, CCDC82, CCDC85C, CCDC88A, CCDC90B, CCDC91, CCL3, CCND1, CCND2, CCNE2, CCNG1, CCP110, CCT8, CD109, CD276, CD2AP, CD320, CD70, CD81, CD82, CDC40, CDC42BPA, CDC42EP1, CDC42EP2, CDC42EP3, CDC42EP4, CDC5L, CDH24, CDIPT, CDK12, CDK18, CDK5R1, CDK7, CDKN1A, CDS2, CEBPZ, CENPB, CENPE, CENPF, CENPH, CENPK, CENPL, CENPM, CENPN, CENPQ, CEP128, CEP135, CEP152, CEP162, CEP192, CEP295, CEP44, CEP55, CEP57, CEP63, CEP70, CEP83, CFAP298, CFL2, CHEK1, CHIC2, CHLSN, CHM, CHMP1A, CHMP2B, CHMP5, CHPF, CHST12, CHST6, CIAO1, CIC, CIP2A, CKAP2, CKAP5, CLCN7, CLIP1, CLN3, CLNS1A, CLSPN, CLSTN3, CLTC, CMC1, CMIP, CMSS1, CMTM3, CMTM7, CNIH1, CNP, CNTRL, COA3, COA6, COMTD1, COPB1, COPS2, COPS4, COPZ1, COX14, COX19, COX6A1, COX6B1, COX8A, CPNE8, CPSF3, CPTP, CRTC1, CRTC2, CSDE1, CSE1L, CSNK1D, CSNK1G3, CSPP1, CSRNP1, CST3, CSTF3, CTDSP1, CTDSPL2, CTNNAL1, CTU1, CUL2, CUL3, CUL4B, CWC15, CWC22, CWC27, CX3CL1, CYB561D2, CYBC1, CYP24A1, CYP26B1, DAD1, DARS1, DAZAP2, DBF4, DCAF13, DCAF15, DCAF6, DCK, DCTPP1, DCUN1D1, DCUN1D4, DDX21, DEDD2, DEK, DEMA1, DENND4B, DENR, DEPP1, DGAT1, DGKD, DHCR7, DHX36, DHX40, DIAPH3, DLG1, DLGAP5, DMAC1, DNA2, DNAJA1, DNAJA2, DNAJB4, DNAJC10, DNAJC12, DNAJC2, DNAJC21, DNAJC7, DNTTIP2, DOCK7, DOT1L, DPH2, DPM1, DPM2, DPM3, DPP4, DST, DSTN, DTNB, DUSP2, DUSP3, DUSP9, DYNC2H1, DYRK1A, EAPP, EBI3, ECHDC1, ECPAS, ECT2, EEA1, EED, EEF1A1, EEF2, EFHD2, EFNA4, EHBP1, EIF1, EIF2A, EIF2S1, EIF2S3, EIF3A, EIF3E, EIF3F, EIF3H, EIF3J, EIF3L, EIF3M, EIF4A2, EIF4B, EIF5B, ELFN2, ELK1, ELOVL1, EMC10, EMC2, EMP2, EMP3, ENG, ENO2, ENPP4, ENY2, EPOR, EPRS1, ERF, ERG28, ERGIC2, ESCO1, ESF1, EXO1, EXTL2, EZHIP, FADS3, FAM110A, FAM111B, FAM222B, FAM53C, FAM91A1, FASTKD1, FASTKD4, FBRS, FBXL12, FBXL16, FBXL18, FBXL6, FBXL8, FBXO17, FBXO46, FBXO5, FBXW5, FGFR1OP2, FHIP1B, FIBCD1, FKBP1A, FKBP3, FLAD1, FMR1, FNBP1L, FOSL2, FOXK1, FOXRED2, FRA10AC1, FSCN1, FSTL3, FTL, FUBP1, FURIN, FXR1, FYTTD1, FZD2, FZD5, FZR1, G6PC3, GATD1, GCC2, GDF15, GDI2, GIPC1, GIT1, GLI4, GMPPA, GMPS, GNA11, GNAI1, GNAI3, GNB1, GNB2, GNL2, GOLGA4, GOLGB1, GOLIM4, GPAA1, GPBP1, GPR137, GPRC5A, GPSM2, GRINA, GRN, GSTT1, GTF2F2, GTF3C6, GUCD1, GUF1, GULP1, H1-10, H2AC20, H2AC4, H2AX, H3-3B, H4C1, HAGHL, HAT1, HBS1L, HCFC1R1, HDAC10, HDAC2, HDAC6, HDAC7, HDGF, HDGFL3, HELLS, HELZ2, HIC2, HIGD2A, HLTF, HMG20A, HMGB2, HMGN2, HMGN5, HMMR, HMOX1, HNRNPA1, HNRNPC, HNRNPD, HNRNPDL, HOXB7, HPRT1, HPS1, HSBP1, HSD17B14, HSDL2, HSP90AA1, HSPA4, HSPB8, HSPH1, HYAL2, IBTK, ID1, ID3, IER3, IFI6, IFITM2, IFT25, IFT38, IFT74, IFT81, IFT88, IGFBP4, IGFBP5, IKBIP, IL27RA, IMP3, INF2, INO80C, INPPL1, INTS13, IPO5, IPO7, IPO8, ISOC2, ITGA1, ITGB1, ITM2C, IWS1, JMJD1C, JPH3, JRK, JUNB, JUND, KARS1, KCNQ3, KCTD13, KDELR1, KGD4, KIAA1586, KIAA2013, KIF11, KIF15, KIF18A, KIF20B, KIF23, KIF26A, KIF2A, KIF5B, KIRREL1, KISS1, KLF16, KLF3, KLHL21, KLHL42, KLK6, KMT2E, KNL1, KNTC1, KPNB1, KPTN, KREMEN2, KRR1, KTN1, L3MBTL3, LACTB, LACTB2, LAMTOR1, LASP1, LBH, LCA5, LCOR, LDHB, LDLR, LEO1, LFNG, LIMA1, LIMD1, LIMD2, LITAF, LLGL1, LLPH, LMBRD1, LMF2, LNPEP, LRBA, LRCH4, LRFN4, LRP10, LRPPRC, LRRC14, LRRC20, LRRC40, LRRC49, LRRC4B, LRRFIP1, LRRFIP2, LRRN1, LSM14A, LSM5, LTBP3, LTN1, LUC7L3, LY6E, LYAR, LYN, LYPLA2, LZTFL1, LZTS2, MACF1, MAD1L1, MAFF, MAFK, MAGOHB, MAK16, MAN2A1, MANBAL, MAP1LC3B, MAP1S, MAP3K6, MAP3K9, MAP4K3, MAP7D3, MAPK1IP1L, MARCHF2, MARVELD1, MASTL, MATK, MAVS, MBOAT7, ME2, MED15, MED25, MEF2D, MEGF8, MEN1, METAP2, METTL14, METTL5, MEX3A, MFAP2, MFSD12, MGAT4B, MGAT5B, MGLL, MGRN1, MIDN, MIER1, MIF, MIS18BP1, MKI67, MKLN1, MKNK2, MLEC, MLF1, MLH1, MLLT1, MLXIP, MMP15, MMP9, MNS1, MOB3A, MOGS, MPDU1, MPHOSPH10, MPHOSPH6, MPHOSPH9, MRPL1, MRPL32, MRPL39, MRPL4, MRPL43, MRPL53, MRPS15, MRPS18C, MRPS2, MRPS27, MRPS9, MSH3, MSLN, MSMO1, MSRB1, MT1E, MT1X, MT2A, MTFR1, MTMR2, MTREX, MTURN, MXRA8, MYADM, MYH10, MYNN, MYO6, MYORG, NAA15, NACA, NACC1, NACC2, NAE1, NAGK, NAP1L1, NAP1L2, NASP, NAT14, NATD1, NAXE, NBAS, NBN, NCDN, NCKAP1, NDC80, NDUFA11, NDUFA12, NDUFB4, NDUFC1, NDUFC2, NDUFS5, NDUFS7, NECTIN2, NEMF, NEURL1, NEXN, NFYB, NGRN, NICOL1, NIFK, NIN, NIPBL, NLGN2, NMD3, NMI, NOC4L, NOL10, NOL7, NOL8, NPDC1, NR1D1, NR2F6, NRIP1, NSA2, NTN1, NUCB2, NUCLEOLIN, NUDCD1, NUF2, NUMB, NUP205, OAF, OBI1, ODF2L, ODR4, OGFOD3, OGFRL1, OLA1, OPA1, OPA3, OPTN, ORAI1, ORAI3, ORC4, ORC5, ORC6, OSBPL8, OST4, OTUD6B, OXCT1, PABPC1, PABPC4, PALS1, PAXBP1, PBK, PCM1, PDF, PDLIM4, PDXP, PEDS1, PELP1, PEMT, PEX39, PFDN1, PFDN4, PGAM5, PGAP4, PGAP6, PGLS, PGP, PGPEP1, PGS1, PHAX, PHF3, PHF6, PHIP, PHLDA2, PHLDA3, PIANP, PIAS4, PIBF1, PIEZO1, PIGQ, PIGS, PIGT, PIGW, PIK3C2A, PIM3, PIN4, PINX1, PITPNB, PKN2, PLAC8, PLAGL2, PLEKHA5, PLEKHM1, PLPP2, PLS1, PLXNA1, PMPCB, PMS1, PNISR, PNKD, PNN, PNO1, PNPLA2, POLA1, POLE2, POLK, POLR1H, POLR2K, POLR2L, PORCN, PPHLN1, PPIL3, PPIL4, PPM1F, PPP1R12A, PPP2R2A, PPP4C, PPP4R3B, PPT2, PPWD1, PRAF2, PRICKLE3, PRIM1, PRKD3, PRKDC, PRMT2IP, PRMT3, PROSER2, PRPF39, PRPF40A, PRRC2A, PSENEN, PSMA3, PSMA6, PSMD1, PSMD14, PTDSS2, PTMS, PTRH1, PVR, PWWP2B, PXN, PYCR3, PYROXD1, QPCTL, QPRT, QSER1, QSOX1, R3HCC1L, R3HDM4, RAB10, RAB11A, RAB11FIP4, RAB13, RAB1B, RABAC1, RABEP1, RABGGTB, RAD50, RAI1, RANBP2, RARS1, RAVER1, RB1CC1, RBBP8, RBIS, RBL1, RBM14, RBM38, RCCD1, RCE1, RCN1, RDX, RECQL, REEP6, RELA, RELN, REPIN1, RESF1, RFC1, RGS10, RHBDD2, RHBDF1, RHOF, RHOG, RIF1, RIGI, RIOK2, RIOK3, RMP64, RNASEH2A, RNASEH2C, RNF13, RNF166, RNF20, RNF44, RNPS1, ROCK1, ROCK2, ROMO1, RPAP2, RPAP3, RPF1, RPL11, RPL17-C18orf32, RPL22L1, RPL23, RPL27, RPL27A, RPL3, RPL30, RPL31, RPL32, RPL37, RPL38, RPL4, RPL5, RPL7A, RPS13, RPS18, RPS20, RPS24, RPUSD1, RRM1, RSL1D1, RSL24D1, RTCA, RTL5, RTL8B, RTL8C, RTN4R, RTN4RL2, RUNX1, RUSC2, RXRA, SAA2, SACK1H, SAMD9, SAP30, SBDS, SCAF11, SCAMP4, SCARB1, SCARF2, SCFD1, SCLT1, SDC1, SDC4, SDHAF1, SEC61G, SELENON, SEMA6B, SENP6, SENP7, SERINC2, SERTAD1, SERTAD3, SESN2, SETD1B, SF3B4, SFT2D1, SGO1, SGO2, SGSH, SH3GLB1, SHANK1, SHC1, SHISA5, SHISA9, SHOC1, SHROOM3, SIGMAR1, SKA1, SKI, SKIC3, SKIL, SLC12A9, SLC19A1, SLC1A5, SLC25A22, SLC25A24, SLC25A39, SLC27A1, SLC27A4, SLC2A1, SLC2A3, SLC2A8, SLC30A3, SLC35A2, SLC35C1, SLC35E1, SLC35H1, SLC36A1, SLC38A12, SLC39A13, SLC43A3, SLC45A3, SLC52A2, SLC66A2, SLC67A1, SLC6A6, SLC6A8, SLC75A1, SLC7A1, SLC7A5, SLC8B1, SLCO3A1, SLCO4A1, SLF1, SLK, SLTM, SMAD3, SMARCA1, SMARCA5, SMARCE1, SMC2, SMC3, SMC4, SMC5, SMC6, SMCHD1, SMO, SNAI1, SNAP23, SNAPC1, SNPH, SNX16, SNX2, SNX6, SPC25, SPEG, SPHK1, SPNS1, SPOUT1, SPPL2B, SPPL3, SPTLC1, SRCAP, SRFBP1, SRM, SRP54, SRRM3, SRSF2, SRXN1, SSB, SSH1, STAG1, STAG2, STIL, STK17A, STRN3, STT3B, SUB1, SUGT1, SUPT16H, SUSD6, SYF2, SYNE2, SYNGR1, SYNGR2, SYS1, SYVN1, SZRD1, TAF13, TAF1A, TAF1C, TAF1D, TAGLN2, TAPBP, TARS1, TBC1D25, TBC1D31, TBCA, TBK1, TCAIM, TCEAL9, TCF3, TCP1, TELO2, TERF2, TEX264, TFAM, TFE3, TGDS, TGFA, TGFB1, THOC2, THOC7, TIMM17B, TIMM29, TIMM50, TIMP1, TIMP2, TIPE1, TIPIN, TK1, TLK1, TMED4, TMEM101, TMEM106B, TMEM109, TMEM115, TMEM127, TMEM132A, TMEM147, TMEM164, TMEM179B, TMEM184B, TMEM205, TMEM214, TMEM222, TMEM256, TMEM259, TMEM265, TMEM267, TMEM53, TMF1, TMOD3, TNFRSF12A, TNFSF9, TNK2, TNNT2, TOLLIP, TOMM70, TOP2A, TOP2B, TP53I11, TP53INP2, TPCN2, TPR, TPRA1, TPRKB, TRAPPC1, TRAPPC13, TRIM47, TRIM59, TRIM8, TRIP11, TRIP6, TRMT11, TRMT112, TRMT61A, TSKU, TSPAN14, TSPAN4, TSPO, TSSC4, TST, TTK, TTLL12, TTYH3, TUBB2B, TUT4, TUT7, TXNL1, TYK2, U2SURP, UACA, UBA6, UBALD1, UBALD2, UBE2S, UBE2V2, UBE3A, UBLCP1, ULK1, UNKL, UPF2, UPP1, UQCR11, USO1, USP1, USP15, USP16, USP47, USP49, USP9X, UTP20, UTRN, VAMP2, VANGL2, VASN, VBP1, VDAC2, VKORC1, VPS13A, VPS13C, VRK1, WAC, WBP4, WDR45, WDR70, WNT3A, XPO1, XRCC4, XRN2, XXYLT1, YAE1, YDJC, YIF1A, YIPF2, YIPF3, YIPF6, YME1L1, YTHDF1, ZBTB1, ZBTB20, ZBTB35, ZBTB45, ZBTB6, ZBTB7A, ZBTB7B, ZC3H10, ZC3H13, ZC3H14, ZC3H15, ZC3H3, ZC3H7B, ZCCHC9, ZDHHC24, ZFAND1, ZFAND6, ZFP36, ZFP36L2, ZFYVE27, ZGRF1, ZHX1, ZMIZ1, ZMYM2, ZNF114, ZNF146, ZNF26, ZNF277, ZNF280D, ZNF354C, ZNF404, ZNF41, ZNF500, ZNF518A, ZNF524, ZNF574, ZNF580, ZNF598, ZNF638, ZNF644, ZNF654, ZNF687, ZNF703, ZNF768, ZNF865, ZSWIM4, ZSWIM9, ZYX
